Source: Rummagene, which extracts columns of genes from supplementary tables. Genes are given as human symbols even where the study used another organism, and not in the table's order.

Genes (78): AKAP10 MED27 HTR1F ZKSCAN5 BCHE NECTIN2 PACS1 DNM3 PPARD CA10 MARCHF10 RGS12 XKR6 PDE10A EXD3 CELF4 PURG CUX1 GRIN2A CD248 LCORL MEF2C SOX5 ILF3 BCL11A NSUN3 ZBTB46 LINGO1 SLC39A8 MST1R ERAP1 ZBTB20 IMMP2L NR4A2 TLR4 MLF2 LRPPRC VWC2L YWHAB SP9 CBX8 ART3 AP3B1 PDIA6 MLLT10 MYO1H MKRN1 GRM5 SIL1 PCCA SCN2A VRK1 PITPNM2 CRTC2 GPR26 PDSS2 TESC RIT2 CADM2 AK5 AKT3 EMP1 GABRA6 INKA2 FARP1 APC PJA1 KDM4A ZNF668 SUGP1 DPYD EXOC4 SMARCA2 FOXP1 PHACTR1 REPS1 HERC1 HTR1A
Column: 41588_2022_1165_MOESM3_ESM.xlsx-SuppTable3-Unnamed_7; 41588_2022_1165_MOESM3_ESM.xlsx-SuppTable8-Unnamed_5
Caption: In our primary meta-analysis of European ancestry men and women combined (Supplementary Tables **1**)  Supplementary Tables 1–29

Genes (5): CALN1 SKIDA1 EFNA5 CRHR1 PML
Column: 41588_2022_1165_MOESM3_ESM.xlsx-SuppTable7-Unnamed_2
Caption: In our primary meta-analysis of European ancestry men and women combined (Supplementary Tables **1**)  Supplementary Tables 1–29

Genes (170): MAP2 BCL11A HTT C1QTNF4 C1QL1 LRRC7 ASH1L RGS6 TTC6 EYS KCNAB2 TOM1L2 RPRD1A KLC2 CPNE4 HABP4 WDR6 RAB2A POU3F2 PTPRT MAP1A FAM135B SNRNP200 NEDD4L LENG8 MEF2C CELF1 SNAP91 SLC6A15 KCNB2 HERC1 KCNG1 DPP10 SCN2A CPNE6 TBC1D5 DCC KHDRBS3 KCNIP2 SAG APC AGTPBP1 ARB2A GPR26 RIMS2 SYT1 TLCD3B MBD5 USP19 TRIM33 LMTK2 MAPK3 RTN4 PCDHGA11 EXOC4 REEP5 CRTAC1 LHFPL3 HTR1F ZFPM2 RAP1GAP2 PPIP5K1 NCAM2 MCTP1 PPFIA4 NICN1 TRIM66 KCND3 GPM6A GRID2 EML6 DUSP26 BTBD3 TTBK1 LDB2 QRICH1 CBX4 PPP1R21 BSN TMOD2 THRB KIRREL3 DOCK3 USP33 TMEM151A SEZ6L2 PACS1 DIRAS2 MAP4 SLC2A13 INKA2 CDH18 POU6F2 FOXP1 ASPHD1 PCDHGC3 NISCH GAL3ST3 CAMKV CAMK1G SMARCA2 TENM2 GRIN2A STX1B GABRA6 KCTD13 NRG3 MIGA1 FBXL17 PCDH9 YWHAZ AGAP1 DOC2A AHCYL1 CPNE7 UNC5A ITPR1 CNTNAP4 INA PCDHGC4 DGKD LRRC4C ACTR3B DLG2 HTR4 KIAA2012 PDE10A CNTN5 RBFOX1 NBEA PCDH17 ZSWIM6 PCDHGC5 HS6ST3 ZNF804A FBXL19 TLE4 RASGRF1 LRFN2 LINGO2 CELF4 RBM15B TAOK2 XKR6 RAP1GDS1 TTYH1 ADGRB3 KCNA6 EIF4G3 GRIA2 LINGO1 CDK19 SRPK2 OGA GSE1 FARP1 TRANK1 PBRM1 MAGI1 CADPS CNIH2 TP53BP1 FAM78B NTRK3 RUNX1T1 BPTF ICA1L AK5 ATOH7 HS3ST4
Column: 41588_2022_1165_MOESM3_ESM.xlsx-SuppTable17-Unnamed_4
Caption: In our primary meta-analysis of European ancestry men and women combined (Supplementary Tables **1**)  Supplementary Tables 1–29

Genes (169): CNIH2 EML6 MAP1A NICN1 GABRA6 PPIP5K1 CRTAC1 MIGA1 PCDH17 C1QL1 SEZ6L2 OGA FBXL17 ATOH7 LENG8 CPNE6 EYS KCNG1 PPFIA4 LMTK2 CDH18 SNAP91 GRID2 YWHAZ KCNIP2 CDK19 PTPRT TMEM151A PCDH9 MAP4 CBX4 BCL11A ADGRB3 TMOD2 RGS6 GPR26 KCNB2 AGAP1 LINGO2 RAP1GDS1 PDE10A NISCH ZSWIM6 RAP1GAP2 HTT NBEA HTR1F TAOK2 MAPK3 CNTN5 RBFOX1 RTN4 TRIM66 FAM78B ASH1L HABP4 CPNE7 DLG2 SLC6A15 TOM1L2 PACS1 KCND3 RAB2A GPM6A TRANK1 CPNE4 EXOC4 RIMS2 SLC2A13 TENM2 APC POU3F2 HTR4 DUSP26 PCDHGC3 ZNF804A GRIN2A KCNAB2 MCTP1 FBXL19 LHFPL3 CAMK1G TLCD3B KCTD13 TLE4 TBC1D5 REEP5 FAM135B DIRAS2 KIRREL3 AGTPBP1 SNRNP200 HS6ST3 MAGI1 GSE1 NTRK3 ARB2A UNC5A LRRC4C RPRD1A NRG3 SRPK2 CAMKV CELF1 GRIA2 TTBK1 USP19 STX1B THRB LINGO1 PCDHGC4 POU6F2 ZFPM2 DGKD FARP1 NEDD4L BTBD3 DPP10 USP33 RASGRF1 ICA1L C1QTNF4 KCNA6 KIAA2012 ACTR3B PPP1R21 CADPS WDR6 ITPR1 CNTNAP4 PCDHGC5 DCC MBD5 KLC2 TTYH1 LRFN2 KHDRBS3 FOXP1 ASPHD1 TP53BP1 GAL3ST3 TTC6 PBRM1 RUNX1T1 SCN2A AK5 TRIM33 QRICH1 INKA2 HS3ST4 MAP2 BSN NCAM2 MEF2C SMARCA2 SYT1 AHCYL1 SAG DOCK3 LRRC7 DOC2A BPTF INA PCDHGA11 CELF4 EIF4G3 LDB2 HERC1 XKR6
Column: 41588_2022_1165_MOESM3_ESM.xlsx-SuppTable17-Unnamed_5
Caption: In our primary meta-analysis of European ancestry men and women combined (Supplementary Tables **1**)  Supplementary Tables 1–29

Genes (49): VKORC1 ARL6IP4 H4C5 ARPC1B CALML6 THOC5 CLP1 SMARCAL1 GCDH MAU2 TEX15 GPX1 FAM76B CSE1L ECT2L PABPC1L VAPB ZDHHC5 TESC KLC2 LRRC37A2 YPEL4 OGFOD2 H4C8 SLC39A1 TCF12 TMX2 FUBP1 KMT5A SEMA3F GRM2 IPO8 RNF123 SIL1 CIPC KCTD10 AMT CEP57 AFF3 MST1R TMEM52 PACS1 PCK2 TPM3 CPSF4 CADM2 CREB3L4 PRMT6 ZNF668
Column: 41588_2022_1165_MOESM3_ESM.xlsx-SuppTable18-Unnamed_3
Caption: In our primary meta-analysis of European ancestry men and women combined (Supplementary Tables **1**)  Supplementary Tables 1–29

Genes (10): CPXM2 PURG ZBTB20 SOX5 SP9 CBX8 YWHAB AP3B1 PHACTR1 RIT2
Column: 41588_2022_1165_MOESM3_ESM.xlsx-SuppTable19-Unnamed_10
Caption: In our primary meta-analysis of European ancestry men and women combined (Supplementary Tables **1**)  Supplementary Tables 1–29

Genes (144): NSMF ARMC5 CELF4 CTNNA1 ZNF629 CBX4 EXD3 LRPAP1 ZNF655 PLXDC2 ITGAX STK4 ANAPC2 NRARP SMIM15 CIMIP2A ERCC8 MKRN1 DNAJC1 FUS ST3GAL3 DEPDC1B LCORL IMMP2L LRRTM2 RNF40 BCL7C NEBL COMMD3 ENTPD2 ZNF668 RUSF1 ARRDC1 NCAPG NELFB ORAI3 IPO11 ARMC3 STPG3 MLF2 TMEM203 SOBP CFAP119 CBX8 LRRN3 KIF2A DNM3 ZBTB46 NDUFAF2 MLLT10 DIPK1B DPH7 NDOR1 LCN15 PPP4R2 CBX2 KRABD5 PRSS8 FBXL22 SIL1 SSNA1 PTMS MRPL41 TPRN MSRB2 CNIH2 ZBED8L STX1B ZNF843 CTF1 DCAF16 ABCA2 SHQ1 LRRC26 LRRC70 RNF224 COX6A2 TMEM151A ELOVL7 QDPR KDM4A LAG3 TMEM210 NOXA1 VKORC1 YIF1A SRCAP COPS7A CD4 GPR162 TOR4A TUBB4B FOXP1 MST1R TRAIP SAPCD2 ZSWIM6 LONRF2 BCKDK APC EHMT1 METTL13 LAP3 SETD1A MED28 DIMT1 ZNF394 BMI1 ZNF267 OTUD1 TGFB1I1 YWHAB DDX20 KAT8 TRAF2 CHST10 STX4 PROK2 PIP4K2A ZMYND19 PYCARD KLC2 PRSS53 PPARD SKIDA1 P3H3 RAB1B SEMA3F HTR1F RYBP RBM5 HSD3B7 NPDC1 SPAG6 TOMM34 ZNF646 INKA2 CLIC3 COMMD3-BMI1 ZKSCAN5 VAMP4 GXYLT2 FBXL19 FASLG
Column: 41588_2022_1165_MOESM3_ESM.xlsx-SuppTable21-Unnamed_8
Caption: In our primary meta-analysis of European ancestry men and women combined (Supplementary Tables **1**)  Supplementary Tables 1–29

Genes (79): C11orf68 GRK2 DEPDC1B LRFN4 RAB1B SIPA1 PTPRCAP PITPNM1 ACTN3 RBM14 TMEM151A ZSWIM6 SMIM15 BBS1 KAT5 RIN1 KDM2A NDUFAF2 PCNX3 NPAS4 GAL3ST3 PC AP5B1 MAP3K11 RBM4B NUDT8 RBM4 SSH3 CHST10 BRMS1 CD248 DRAP1 SPECC1 BANF1 RAD9A KIF2A ZDHHC24 CNIH2 NOL10 FIBP MST1R CCDC87 PDIA6 ELOVL7 ANKRD13D CLCF1 EIF1AD CCDC85B YIF1A TRAIP GSTP1 CIMIP5 CTSF KLC2 LONRF2 ULK2 LRRC70 RHOD MRPL11 SF3B2 NDUFV1 RBM14-RBM4 TSGA10IP ERCC8 RNASEH2C TOP6BL SLC29A2 PELI3 DPP3 CCS SNX32 SART1 RCE1 IPO11 AKAP10 B4GAT1 PPP1CA PACS1 RELA
Column: 41588_2022_1165_MOESM3_ESM.xlsx-SuppTable22-Unnamed_8
Caption: In our primary meta-analysis of European ancestry men and women combined (Supplementary Tables **1**)  Supplementary Tables 1–29

Genes (9): SPRING1 RNFT2 TESC ALDOA HRK MED13L FBXO21 FBXW8 NOS1
Column: 41588_2022_1165_MOESM3_ESM.xlsx-SuppTable24-Unnamed_3
Caption: In our primary meta-analysis of European ancestry men and women combined (Supplementary Tables **1**)  Supplementary Tables 1–29

Genes (8): ALDOA HRK MED13L RNFT2 TESC FBXW8 FBXO21 NOS1
Column: 41588_2022_1165_MOESM3_ESM.xlsx-SuppTable24-Unnamed_4
Caption: In our primary meta-analysis of European ancestry men and women combined (Supplementary Tables **1**)  Supplementary Tables 1–29

Genes (224): AKT3 USP19 BCL7A GAP43 ZNF664 ZKSCAN5 BHMT2 TEX15 FASLG EXOC4 CPSF4 GRIN2A PPP2CB RHOA NICN1 ARAP1 P3H3 ATP5MC3 TRAIP ISYNA1 GRK4 MKRN1 LAG3 BLK ARPC1B MAP3K3 KLHDC8B ILF3 BCHE CNIH2 ARFRP1 CBX2 HOXD4 TTC21B BCL11A ZBTB46 STMN3 FOXP1 STK4 SCN2A ZBTB49 ELL MED28 CSRNP3 BANK1 HRK ZFYVE28 SOBP AFF3 LYAR HTR1F ZBED8L VKORC1 CCDC92 BSN NR4A2 QRICH1 RPTOR GPR26 YIF1A SEMA3F PPDPF NECTIN2 ECT2L YIPF2 LRRN3 OGFOD2 KDM7A MIGA1 CBX4 DNM2 SYT4 TUSC2 ZNF627 ABCB9 VRK1 MTRFR PPARD DDX42 CAMKV FBXW8 LCORL CDKN2D SNRPC MMAB CDCA7 C3orf18 GXYLT2 YWHAB ZNF768 GABRA6 SNX32 SCAMP1 EFEMP2 PEAK1 SRP19 MPHOSPH9 ARL6IP4 DDX20 MRPL11 KLC2 ERAP2 FBXL19 TOMM34 CHST10 HEMK1 RAD54L2 REEP5 TBX6 SKIC8 CELF4 MLF2 WDR6 SLC26A8 IMMP2L FBXO21 STX1B MCC CCDC40 ZNF655 FUBP1 CST6 SETD1A FARP1 PDAP1 C1QTNF1 VAMP4 LONRF2 CADM2 DNAH10 KMT5A SSBP4 CAST AK5 LRPAP1 ZNF668 RAB1B CBX8 MED27 PABPC1L IMPDH2 ST3GAL3 IP6K2 SOX5 ITGAX GALNT3 HERC1 FAM167A SIL1 SHQ1 USP36 TESC RBM5 RNF123 QDPR CD4 COPS7A DCAF16 PACS1 TMEM225B LNPEP SLC39A8 NCAPG GRB14 GPX1 SF3B2 DCP2 FIBP USO1 PROK2 PEX5 ZNF394 METTL13 KCND3 PRPF6 SCARB2 ART3 ADTRP LIME1 REPS1 PPP4R2 LRPPRC PHACTR1 DHFR2 COBLL1 INKA2 USP30 RYBP DNM3 SLC37A3 PDE10A RBM15B GPR162 XKR6 LRRTM2 OLA1 ZGLP1 DOCK3 GALNT5 CTNNA1 OSER1 MTMR9 RIT2 ZNF646 HIVEP1 VWC2L LINGO1 KDM4A PTMS LAP3 FBXL22 CGGBP1 PITPNM2 APC TBC1D16 USP33 TMEM151A DMGDH PPP4C RUNX1T1 GAL3ST3 MST1R GGACT MAPK13
Column: 41588_2022_1165_MOESM3_ESM.xlsx-SuppTable25-Unnamed_4
Caption: In our primary meta-analysis of European ancestry men and women combined (Supplementary Tables **1**)  Supplementary Tables 1–29

Genes (225): OSER1 LRRTM2 DHFR2 SLC26A8 KMT5A CBX8 SLC39A8 CADM2 LINGO1 LNPEP MPHOSPH9 SOBP VKORC1 BHMT2 CPSF4 FBXL22 KDM7A FBXL19 PTMS CAMKV HEMK1 PPP4C MTRFR GAL3ST3 ZNF646 CNIH2 ARFRP1 SEMA3F SIL1 MKRN1 ZGLP1 MTMR9 FASLG COPS7A NECTIN2 RAB1B LAG3 RIT2 REPS1 GPR26 YIF1A ZNF768 MAPK13 CELF4 USP30 LAP3 EXOC4 EFEMP2 BCL7A GRK4 GPX1 MED28 OLA1 GAP43 SYT4 RAD54L2 ECT2L FBXO21 LIME1 IP6K2 XKR6 SNX32 KDM4A MAP3K3 LRPPRC YWHAB FIBP TOMM34 VAMP4 DDX42 STX1B ZBTB49 CST6 VWC2L IMMP2L LYAR RHOA RBM5 HIVEP1 RBM15B DOCK3 GABRA6 TMEM225B PABPC1L HOXD4 GRB14 ERAP2 SNRPC MCC ART3 MRPL11 CGGBP1 CHST10 CBX2 METTL13 TBC1D16 SRP19 CDKN2D FBXW8 FOXP1 RYBP SCAMP1 ZNF394 TMEM151A CTNNA1 ZNF664 ADTRP AKT3 PDE10A C3orf18 LRPAP1 SOX5 ZFYVE28 OGFOD2 NICN1 AK5 SSBP4 ELL NCAPG MLF2 CD4 RPTOR FARP1 CSRNP3 PRPF6 BCHE C1QTNF1 KLC2 PDAP1 PEAK1 SCARB2 KCND3 SHQ1 DMGDH SLC37A3 TEX15 GXYLT2 WDR6 USP33 MIGA1 TTC21B CCDC40 ILF3 SETD1A PITPNM2 SKIC8 PPP4R2 ZBED8L KLHDC8B VRK1 PACS1 ATP5MC3 DCP2 MED27 ARPC1B YIPF2 USP19 HRK USP36 PPDPF SCN2A DNM2 CBX4 INKA2 ARAP1 ZNF668 HERC1 MST1R ARL6IP4 COBLL1 TESC DNAH10 ABCB9 DCAF16 DDX20 GRIN2A CCDC92 STK4 LCORL DNM3 ST3GAL3 TRAIP GGACT BCL11A ZNF627 GALNT5 LOC124902694 REEP5 TBX6 SF3B2 LRRN3 FUBP1 PPARD LONRF2 P3H3 ITGAX CDCA7 MMAB ZKSCAN5 PHACTR1 QRICH1 STMN3 CAST PROK2 FAM167A IMPDH2 QDPR TUSC2 APC ZNF655 PPP2CB ISYNA1 BLK AFF3 ZBTB46 RNF123 NR4A2 BANK1 GPR162 BSN RUNX1T1 PEX5 USO1 GALNT3 HTR1F
Column: 41588_2022_1165_MOESM3_ESM.xlsx-SuppTable25-Unnamed_5
Caption: In our primary meta-analysis of European ancestry men and women combined (Supplementary Tables **1**)  Supplementary Tables 1–29

Genes (35): DPP3 NAA80 CHST10 RHOA ULK2 MST1R PACS1 HADH CTSF AKAP10 AMT LONRF2 BSN RBM14 SPECC1 NICN1 TOP6BL TRAIP PDIA6 GNAT1 RBM6 AFF3 SLC25A45 RBM5 SOX6 ZDHHC24 RIN1 CAMKV MRPL11 RNF123 CADM2 GPX1 NOL10 NDUFAF3 CIMIP5
Column: 41588_2022_1165_MOESM3_ESM.xlsx-SuppTable26-Unnamed_4; 41588_2022_1165_MOESM3_ESM.xlsx-SuppTable26-Unnamed_5
Caption: In our primary meta-analysis of European ancestry men and women combined (Supplementary Tables **1**)  Supplementary Tables 1–29

Genes (53): LTBP4 SIRT1 COL5A1 BDKRB2 APOE PAPSS2 CNTF VDR HP LEPR DRD2 TNF IGF2 ACE IL6 NR3C1 NRF1 ADCY5 AQP1 AGT DIO1 CKM ACTN3 ACTN2 HIF1A EPHX1 MC3R NOS3 COL1A1 GRM8 EPAS1 PPARD PPARGC1A CNTFR IGF1 DRD1 CASQ1 SOD2 PPP3CA NHLH2 MC4R ATP1A2 MYLK GABPB2 AMPD1 CFTR HBB SFTPB MSTN ADRA2A PPARA ACVR2B CYP24A1
Column: 41588_2022_1165_MOESM3_ESM.xlsx-SuppTable27-Back_to_Supplementary_Tables_overview
Caption: In our primary meta-analysis of European ancestry men and women combined (Supplementary Tables **1**)  Supplementary Tables 1–29

Genes (13): IP6K1 FOXP1 GRM5 MST1R UBA7 INKA1 DNM3 TRAIP METTL13 CDHR4 CAMKV MON1A RBM6
Column: 41588_2022_1165_MOESM3_ESM.xlsx-SuppTable29-Unnamed_6; 41588_2022_1165_MOESM3_ESM.xlsx-SuppTable29-Unnamed_7
Caption: In our primary meta-analysis of European ancestry men and women combined (Supplementary Tables **1**)  Supplementary Tables 1–29

Paper: PMC9470530
